Source: Rummagene, which extracts columns of genes from supplementary tables. Genes are given as human symbols even where the study used another organism, and not in the table's order.

Genes (1002): GLMP TCERG1 RRBP1 LAMC1 CDC42EP3 FAM78B PCOLCE GMPR2 SLC7A1 IGBP1 SUMF2 NET1 EXOC7 CBX2 MAGED1 ELAVL1 HLA-DRB5 PRPS1 HEXB RFC3 GNAS NUMA1 TMEM229B H6PD PRPS2 EIF2AK4 GTF2I DNAJA3 SDC3 LIMD2 PRKD1 ENDOD1 CUL7 TFAP2C IFNGR2 WBP1 PLEKHG4 YARS1 PCDH7 PCDHGC3 FAM234A MAN1B1 CD59 STAT6 PRKCD SOX2 SMPD1 DCAF13 PSMD14 CORO1B NFIX NUP153 MOXD1 PRRX1 PXYLP1 HLA-DPB1 KHSRP CNTRL ATP6AP1 ERAP1 SHISA4 PPFIBP1 NNT JPT2 SEPTIN8 BRIX1 SLFN5 RRM1 MFSD12 ILF3 KPNB1 APPBP2 TRIB3 DKK3 MAN2B1 TUG1 GRN FTL GINS1 FHDC1 ADCY3 LIMA1 PLPP3 NOP56 FOSL1 NAGLU PUM3 MYH14 ASNS MYBL2 AKAP1 EIF2S2 EXOC4 SNRPB SLC29A1 FZD7 SLBP WIPF2 MAPKAPK2 APP SERINC3 CTPS1 ERRFI1 SCAMP3 ST6GAL1 PEBP1 DST MITF RNF150 PTBP1 HMGCR NSUN2 ANXA5 TOP1 MCM4 TRAP1 HLA-DMB GNG4 RNPEP SEPTIN11 TP53I3 TCAF1 GSTK1 KHNYN SORT1 PC NME1 FANCI SLC23A2 TYMS LRP10 KNOP1 EBNA1BP2 CALM1 KIF13B CLASP1 VPS13D HNRNPM ZNF580 MEX3C UBE3B KIFC1 CEP78 STON1 RPS6KA1 MAP3K12 ALDH7A1 HMGA1 SFXN3 ERBB3 SHMT2 CLCN3 HEXA POLA2 ABHD14B CERT1 HSP90B1 DVL2 HNRNPF TICRR TTL WSB2 MGAT5 FANCA NCAPD3 VAT1 POLA1 MACIR GMPS ALAD NOC2L SLC25A15 DAG1 NID1 TGDS IMP4 CNPY2 CHAF1A RNF213 CFI THNSL2 PHLDB1 ABHD2 PTPRK HNRNPA0 MSH2 WDR5 TOPBP1 ANK3 GBA1 STAT2 PIGT MARS1 TOP3A RAB26 DNMT1 SLC20A1 SHC1 RGL2 GEMIN5 YIPF3 YBX3 CD44 ANLN HMG20B ITGA3 TMEM258 ZNF513 NFATC2IP HSPA9 CTSF VAV2 ACOT7 FLRT1 PAN2 PIK3R1 MARVELD1 SCARB2 VPS39 ARL6IP5 SMS ITGA2 PCNA MCM10 EEIG1 PA2G4 BAG3 TRIM4 AEN SLC35E2B SPTAN1 PHC2 BAZ1B PKD2 CDKN2C TMEM129 MMP17 POLQ FREM2 ENOSF1 TIMP2 TACC3 NCSTN BTD TRIM2 PVR TMOD2 NUCLEOLIN TCF19 CSNK1D EPS15 TSPAN11 SPATA20 ADI1 GPR107 TNS3 BRCA1 SIDT2 XPO5 SHCBP1 TNFRSF21 ADD1 IFITM3 NCOA4 RNF123 SNRPD1 PMEPA1 SLC44A2 GLIS3 TTC17 RTL8C GPRC5A ARFGEF2 IVNS1ABP ZSWIM8 HNRNPD RNASEH2A DHTKD1 PLEKHA4 EXO1 NUF2 SOX11 ARHGAP31 TUBB ARHGEF2 SFRP1 CAPG VPS41 COA1 ASF1B GNS ELF1 CSE1L NEU1 RUVBL1 TRIP13 ZWINT DDX17 SAPCD2 ESPL1 PDZD2 USP19 DHRS3 FNBP1 ARHGEF9 DCBLD2 URB2 MSH6 CCDC86 NCK2 ITPR3 NEDD4L SRPK1 CAPS COL16A1 LPCAT2 UHRF1 ARAP1 TRIM9 TBL1X EPHA2 TLE5 CPS1 DHCR24 CNTNAP1 DKC1 ECH1 OPRD1 LPL IFI16 SKA3 MRTO4 PHGDH AIF1L BSCL2 FAM20C IL6R ERBB2 IFI35 GRPEL1 IQGAP3 ITM2B PLCG1 UCHL5 USP1 CDK2 CCDC9B WBP1L ROBO1 MMP14 FEN1 PFKFB3 CDCA5 RACGAP1 DIAPH1 CTSA NUP205 GBF1 ATRAID CERS4 CACYBP OTUD7B NDE1 CHAMP1 OSBPL10 CHD1 ORAI3 TSC22D1 XPOT E2F1 PTMA GPAT3 CKAP2L GARS1 METRN NRCAM SOX4 ANXA4 TBC1D5 TCP1 NFE2L1 DSN1 PLD3 MAN2A2 HNRNPU ZNF608 FRMD5 FBN1 RRP7A TOMM40 NUP155 SLC12A6 NUP50 AMBRA1 NREP BUB1B SHISA5 SYT11 POLR1E DPYSL5 AMIGO2 TTI1 NSD2 SRSF7 CC2D1B PARVA PPP1R12B MMP15 ACADVL PGAM5 ABCB9 MTHFD2 FKBP4 OLFML2A AHSA1 ARHGAP26 CHMP2A PYCR1 MEGF8 DDX56 BLM LAS1L PI4KB PKNOX2 PLK2 NEK9 GUCD1 TFB1M SEH1L CTSD UBE2S ILF2 AHNAK GLB1 RAD18 CALCOCO1 ZKSCAN1 TMEM178B BEST1 SERF2 PDPR EXOC3 TXNDC15 ZNF629 TPP1 DCAF8 ERGIC3 TOR1AIP1 EHD4 NQO1 DAZAP1 SHISA2 GAA CCNL2 TSPAN13 SLC1A4 EYA1 TBC1D9B UBASH3B ERC1 TBC1D4 TRIM56 NETO2 LRP8 MCM6 CD36 LAMB1 RIT1 MAP4K4 TIMELESS LAMB2 CADM1 MYO19 CKS2 ANTXR1 UBE2C CHD3 ARFGAP2 PPIF CRYL1 HDAC2 GINS2 CCND1 TIMM50 ELMO1 FARSB KRT18 CENPN RHOQ MTAP CPNE1 RRAGA SPON2 TRPM8 TM4SF1 ATAD3B CLIP3 DIP2B CMTM7 SCAF11 PCBP1 EXTL1 HEXIM1 FLOT1 VGLL4 USP34 KIF11 NIBAN2 RFWD3 TARS1 TRMT6 POLE SECISBP2L NOM1 ADGRG6 TXNIP MCMBP STING1 HAPLN1 TEP1 EIF3B KCNN3 DOCK5 SREBF1 FRMD6 NOP58 ZER1 L1CAM AFAP1 DNAH9 DUSP4 IPO8 COL11A2 GRIK2 SNX19 IER3 KCTD15 IFRD2 DCT NUDC CDCA7 MELK CCNA2 KDM5B IGFBP3 GALE ATG7 AURKA MYO1C NEMP1 PTEN FCRLA CELSR2 BCL9 TAP2 SLC25A29 PKMYT1 TMEM132A GAREM1 HDAC5 PBK STAT3 CDH2 RBBP7 AURKB SPDL1 COQ8B GART NUP107 PRPF4 IFT81 NES AHCYL2 PSAT1 DHX33 HLA-E TSPAN3 MT-CYB TIMP3 EPS8 INTS3 SASH1 LEF1 RNF130 SLC16A4 ABAT SHKBP1 PYGB NUP188 WWP2 CDH19 GLUD1 LMNB1 MTOR LYAR AP2M1 AHCTF1 MCM5 RFX5 KIF1C SGSM3 TMEM179B DCTN1 RHBDF1 RANGAP1 NUMBL SF1 CAPN1 TGFBI NCALD RFC2 POLD3 ARMC9 PRCP KIF15 UBL4A PFKP PTPRF MXI1 CDC45 LGALS1 HBP1 AGO2 MGP HPS1 RETSAT GNL2 ABHD17C INPPL1 MRPL3 COA7 UBA2 TM9SF1 BRI3BP LSAMP DDR1 SLC35F1 AHRR SYNE1 COPA PODXL FAM168A UBN1 TUBA1B KPNA2 CCT5 A2M ITGA4 PLTP SIPA1L2 ENO1 MMP24OS TNS2 NT5E GPNMB POLD4 BMF COL5A2 WDR81 ARHGEF12 OS9 SLC43A3 CLIC1 KIF18B UBE4B TENM3 PTPN13 CIP2A HAUS6 NUP88 NCAPG MAGED2 PDE1C KDM4A PCYOX1 HLA-DRB1 ITPK1 PFDN2 CELSR3 MYL6B MGAM2 GAS7 DMXL2 KAT2B SFPQ HJURP CENPU ITGB3 INPP4B CLUH ARNT2 EGR1 SEZ6L2 TBC1D16 TAF10 ARHGEF6 COPG1 UCK2 RPA2 KDM5A GATAD2A MSI2 PLP1 DFFA NCAPG2 PTPRZ1 SLC1A5 SESN3 CRTAP HSPH1 CCN3 VPS13C GPD2 FUS CDC25A HCFC1R1 MEF2C NXPE3 ZEB1 SET LMNB2 PGPEP1 TSHZ1 GPC6 SEPTIN9 PPRC1 JPT1 PAICS MCM8 AK1 SELENON ETS1 KIF23 GRINA BACE1 HLA-DMA CCNG1 CHST3 ADAM23 RNPS1 ARHGAP11A NDUFS2 PYGL NAT14 PCYT1A LAMP1 ZNF598 SPC24 TUBA1C RANBP1 LGALS3 KIF13A COL8A1 PRAF2 SH2B3 SLC35B2 HSPD1 C6orf89 PSAP YRDC HLA-DRA AARS1 MED22 DALRD3 LHFPL2 CLIP4 FGD4 SDHC PRSS23 PDCD5 GPS2 MLXIP MINDY1 ACSL1 CIRBP TCOF1 RTKN EZH2 TAOK3 RBM5 GABARAP COX4I1 LZTS1 UBE2H FKBP9 DAZAP2 CAMSAP1 PHF21A MYL6 ABCC2 NUP160 TFDP1 SYNPO GNE SYTL5 THBS3 SPATS2L MAP1B SMARCC1 TMTC2 CTDSP2 CNP LGR4 JMJD8 EIF4EBP1 LYST PCDH10 IGF2BP3 RBMS3 PLPPR3 NXF1 UBR7 GAB2 TUBG1 ALDH3B1 SERPINE2 TEKTIP1 DTL STARD13 SHMT1 KEAP1 PTPRA EIF5A RAN NRSN2 PRKAG1 MPV17 CD99L2 VPS35L GLI3 SNX17 GLG1 TRPC4AP SUOX GEMIN4 WDR13 ISG20L2 SRP14 NASP TP53INP2 ATP1B1 CKS1B JUN QARS1 NPAS2 TTLL12 PPP1R10 RBM8A ADD3 AP2B1 ANXA1 WIPF1 KIDINS220 EXOSC2 ATP2B4 SSRP1 ALCAM CLSTN1 RRM2 NME4 LIMCH1 CAPN5 FIGNL1 UBQLN4 CDK1 MAVS STIL RHOBTB3 GSPT1 CCT3 EXOSC9 SLC1A1 STIP1 TINAGL1 NFATC2 DDX39A CPT1A MIMS2 DCTN4 TLE4 CSPG4 ALYREF PFAS SLC38A1 RCC1 PBXIP1 PCDH1 KIAA0319L HIPK2 SCCPDH NPEPPS PLXNB3 NAXE MCC MXD4 SLC38A10 RBM14 DHX15 LCTL MTHFR MCM7 ORC1 PHF19 UNG TXLNG ACP2 LDLR CTSK HELLS GPR153 KLF9 CITED2 TRA2B TOM1L2 MTFR1L CLSPN ZEB2 HNRNPH3 CDK12 ZFP36L2 MCM2 SUPT6H MTUS1 NLE1 PXN DARS2 GDF11 IGFBP5 TMEM219 PLXNB1 DHRS11 ACTN1 SERPINF1 ATAD2 MTHFD1 ARMC6 HS6ST3 KCNN4 MAD2L1 BCL6 TAPBP MOV10 HPCAL1 RAD54L LRRC59 MYBBP1A NAV1 LAMA5 IARS1 RRP1B MCM3 DDX11 SLC17A9 FGFRL1 PAQR4 TMEM94 ENPP2 COL4A1 KNSTRN HNRNPAB POLK TUBB4B KNTC1 LONP1 SEMA3C UBE2T GNPTAB PRELP TCTA FSCN1 ZMYM2 NUCB1 CUX1 PTTG1 ICMT B4GALT2 CHST11 IMPDH2 MVP SHTN1 UAP1 TADA3 CRTC1 TMPRSS5 IP6K2 SAE1 MMP2 SLFN11 UTP20 NUP62 CCNDBP1 KIAA1549L SEMA4B HADHB POLE3 ALPK1 FNDC3B GPR137 TRAK1 SLC50A1 XRCC2 FXYD3
Column: CTM2-15-e70251-s001.csv--Gene

Paper: PMC11882472
